Gene lists read by software from the paper's tables and supplementary files (Rummagene). Names were converted to human gene symbols, whatever the organism studied; row order is not kept.

Genes (32): TRHDE, IL31RA, CAMK2N2, BTBD19, CLDN3, BSPRY, HDDC2, SH2D5, IL6R, MYH16, TBX2, CA10, IGFBP7, MMP17, DYSF, TMEM200B, PXDN, FHIT, PGF, TRIM22, NAGS, RGL3, TMC8, ZNF667, CPED1, TRNP1, GPR176, VEPH1, PKIB, S100A14, SHOX2, AADAC
Column: jciinsight-9-177840-s043.pdf-7-GeneName

Genes (40): CNRIP1, RNF208, MTMR8, NKX1-2, CDH7, LHX1, SOX15, NTNG1, TMEM156, IDUA, SLIT2, IL11, TRIM6, UAP1L1, NKX6-1, MAST1, CARD9, HERC5, ZSCAN18, KCNAB2, FAM167B, TMCC2, NECTIN4, MPP4, PLK3, SAMD9L, ANTXR2, COL9A2, GCNT2, PDGFB, PDZD7, BMERB1, SP5, TMC6, PDP1, MR1, ELFN2, MAPK13, CNGA1, WNK4
Column: jciinsight-9-177840-s043.pdf-8-CABP7

Genes (41): CCDC149, MACC1, STX1A, EREG, SPRY1, TRIM8, FRMD5, PPP1R35, SPSB1, RNF135, USP18, WNT7A, C6orf120, BMP4, HDAC9, SOCS3, CLDN4, OVOL1, ZDHHC2, SYNGR2, ARHGAP29, IDS, SCD5, EVA1A, CCN1, STK32C, ABHD11, MAMDC4, RIN3, SLC2A12, ZNF518B, DOCK2, KLF2, SV2A, TMEM175, TSTD1, CNTN1, LRATD1, GALK1, MFHAS1, FAM89A
Column: jciinsight-9-177840-s043.pdf-9-HPCAL1

Genes (44): UBE2G2, NCOA3, MARCHF7, ALCAM, LRP11, MADD, ATG13, MZT2A, APMAP, GNAQ, SPCS2, CC2D1B, PLEKHA7, ESF1, CSNK2A1, FKBP9, CHID1, U2AF1, MGAT5, SEPTIN10, PTTG1IP, CLNS1A, NAP1L4, RTN3, SEMA7A, PCNT, THAP7, RALB, UNC45A, ERCC3, RCN1, BTBD10, HRAS, SORL1, CERS6, BAZ2B, HEXD, IWS1, AKAP13, FAR1, RSF1, SNN, AMBRA1, ACTR3
Column: jciinsight-9-177840-s043.pdf-10-BHLHE40

Genes (43): FAM111A, HS6ST1, FMNL2, NUP98, RAB6A, TALDO1, ZBTB39, FBXO22, AMMECR1L, DHCR7, ITSN1, UBXN4, PSPC1, CNOT12, SALL4, MALL, DENND5A, BTBD1, BACE2, BCL2L11, STIM1, PARVA, RHOG, TBC1D2B, ZMYND8, ERMP1, FEN1, PDXK, RBMS1, THAP12, TANC1, IGSF3, XPO4, SIRT3, SMARCA2, KLHL25, PTPN4, ARFIP2, FASTKD5, SEMA4B, WHAMM, CAPRIN1, SELENOS
Column: jciinsight-9-177840-s043.pdf-11-COPB1

Genes (40): UBE2L6, ARL14EP, CNTNAP2, SRGAP3, LSS, FRMD3, GLUL, HNRNPUL2, DDB2, RAB4A, B4GALT1, SNX33, CTNND1, SERPINH1, PPARGC1B, KLHL9, SMOX, GPCPD1, MRPS6, OS9, FAM111B, SLC52A3, BAG1, CST3, OAS3, KCNJ15, CKB, RIGI, EPPK1, TTC21B, DNAJA4, GAB2, BDNF, DTX4, PSAT1, ZSCAN2, ZNF618, RRP8, EIF3F, MDK
Column: jciinsight-9-177840-s043.pdf-12-INTS9

Genes (40): SYNGR1, HMBOX1, SPINK5, CDON, FADS2, CAVIN3, EPHB3, MGAT3, ZNF334, HMGCR, PTN, VANGL2, NMB, ACSS1, ATF7IP2, HAP1, SLC14A1, WNT5A, ZNF385A, SCPEP1, SERINC5, CDKN1C, ABCC4, CYP27C1, SWAP70, CIB2, PTPRJ, MYCL, DENND2B, FADS1, ALX3, RAB20, TFF2, BCAM, NRG4, SYT8, HAPLN3, CAND2, DAPK1, LGR6
Column: jciinsight-9-177840-s043.pdf-13-AP006621_5

Genes (41): AP3B2, ISG20, B3GALT5, LYPD6B, CARMIL2, NSG1, SLC6A16, CHGB, MRAS, CD81, SOSTDC1, ALPP, TMT1A, PPP2R2C, SYNPO, TMEM151B, SYT7, GJB6, KRT14, IFITM2, RHOU, KCTD14, ZNF114, MX1, BEND7, CASP1, VGLL1, FAAH, CRTAC1, VWA2, UPK3B, ADAM23, TGM2, EDIL3, ITGB6, DMBT1, CD37, FLRT3, IFITM3, RIMKLB, UNC5A
Column: jciinsight-9-177840-s043.pdf-14-RNF24

Genes (36): ITGB7, KRT4, LGALS9, PADI2, FGD2, MX2, PADI3, TP53I11, OAS1, EDAR, NYNRIN, CPAMD8, SIDT1, IGFBP3, TNNT3, CPA4, TMPRSS3, CRACDL, WNT9A, GCA, TNNI2, ALPL, RGMA, SDR42E1, TSPAN11, ANXA6, KCNG1, KRT17, LSP1, ZNF502, TMTC1, MAF, SPOCK2, PELI2, RHCG, ADH1C
Column: jciinsight-9-177840-s043.pdf-15-GRID1

Genes (84): ERCC3, MYC, ATM, RXRB, IGF2R, CYP2E1, AHR, APC, BRCA2, CYP2C8, RARA, TOP2A, CDKN1B, ESR2, ESR1, TPMT, CYP1A1, IGF1R, EGFR, PPARD, CCNE1, CDK2, NAT2, CYP3A5, GSK3A, TOP2B, MVP, ERBB4, PPARG, PPARA, CCND1, ABCC1, CYP2C19, MET, HIF1A, TNFRSF11A, AP1S1, EPHX1, TOP1, BCL2L1, ABCG2, ABCC2, ARNT, BCL2, RELB, UGCG, DHFR, RB1, CDKN2D, SOD1, CLPTM1L, GSTP1, NFKBIB, SULT1E1, XPA, CYP2D6, MSH2, ELK1, ABCB1, CDKN2A, RXRA, XPC, FGF2, TP53, ERBB2, BAX, AR, RARG, ABCC3, CYP1A2, ERBB3, CDK4, RARB, CDKN1A, CYP2B6, CYP2C9, NFKB1, BRCA1, NFKBIE, ABCC5, NFKB2, CYP3A4, FOS, BLMH
Column: jciinsight-9-177840-s045.xlsx-Fig_2D-Unnamed_0

Genes (108): BCL6B, GLIS3, ZNF584, ZNF296, MEIS3, SOX7, SP140L, ELF4, OVOL2, HES2, MNX1, ZNF711, SP110, PRDM6, ARX, RORC, ZFHX2, FOXN1, ZNF462, TEAD1, ZNF853, FEZF1, BARX2, ZNF263, NR3C2, ZNF92, TSHZ2, NHLH1, TEAD4, LMX1B, ZBTB7A, FOXC2, BATF2, KLF12, ZBED2, CASZ1, PBX4, BMAL2, ESRRB, PRDM8, SALL2, EGR3, LHX6, LMX1A, SMARCC1, FOXI1, MYNN, ZBTB34, GRHL3, ALX1, SP100, ZBTB7C, GLI1, FOXO6, MEOX2, ID3, ZNF536, ESRRG, POU2F3, BATF3, TBX2, HEYL, IRF5, IRF6, NFIX, FOXL1, ZC3H8, LYL1, GRHL2, ARNT2, HLX, TBX3, TSHZ3, INSM1, FOXS1, ZNF827, TRERF1, ETV7, STAT1, MIDEAS, PRDM14, FOXC1, GSC2, SP140, TBX1, ZNF423, ZBTB47, SIX1, SMAD9, ZIC4, ETV6, NKX2-8, HES4, KLF7, PLAGL1, HMGA2, TCF7L1, ZNF281, SP6, SOX21, MECOM, TFAP2B, OVOL1, BNC1, FOXD2, GLIS2, SOX15, ZBED3
Column: jciinsight-9-177840-s045.xlsx-Fig_5a-Unnamed_1

Genes (9): IRF5, BATF3, TSHZ3, GLIS2, NFIX, ZNF423, TCF7L1, FOXC1, MEIS3
Column: jciinsight-9-177840-s045.xlsx-Fig_5a-Unnamed_8

Genes (15): SOX15, MAPK13, HERC5, OVOL1, CLDN4, OVOL2, S100A14, ABHD11, TSTD1, XDH, WNT7A, CLDN3, BSPRY, WNK4, MACC1
Column: jciinsight-9-177840-s045.xlsx-Fig_5d-Unnamed_0; jciinsight-9-177840-s045.xlsx-Fig_8c-Unnamed_0

Paper: PMC11665555
